Paper: PMC7744631
Gene lists read by software from the paper's tables and supplementary files (Rummagene). Names were converted to human gene symbols, whatever the organism studied; row order is not kept.

Column: fcell-08-604448.nxml--Human_NCBI_Gene_ID
Caption: levels of ECM components and cytoskeletal proteins than the neuronal layer Cortical Plate (CP; **Table 1**)  Differentially expressed extracellular matrix (ECM) components, Integrins, growth factors, and transferases, across lissencephalic, and gyrencephalic speciesACAN−BMPERCOL4A1COL8A1LAMB4LAMC2EREGFGF5SULT1B1SULT1C2
Genes (108): ACAN, ATRN, BCAN, BGN, BMP3, BMPER, CD248, CHPF, CHSY3, CNTN4, COCH, COL11A1, COL11A2, COL12A1, COL15A1, COL16A1, COL17A1, COL18A1, COL1A1, COL1A2, COL21A1, COL22A1, COL24A1, COL28A1, COL2A1, COL3A1, COL4A1, COL4A2, COL4A6, COL5A2, COL5A3, COL8A1, COL9A3, COLQ, CRELD1, DCN, ECM1, EREG, FBLN2, FBLN5, FGF12, FGF18, FGF5, FGF9, GDF1, GDF5, HAPLN1, HAPLN4, HS2ST1, HS6ST1, IGF2, INHA, INHBA, ITGA1, ITGA10, ITGA3, ITGA5, ITGB5, LAMA1, LAMA3, LAMA5, LAMB1, LAMB2, LAMB4, LAMC2, LGALS3, LGALS8, LGALSL, LTBP1, LTBP4, LUM, MATN2, MEGF10, MEGF6, MEGF8, MFAP1, MSTN, NCAN, NDST1, NDST2, NTN1, NTN3, NTN4, NTNG1, PDGFA, PDGFB, PDGFC, PDGFRA, PRELP, RELN, SCUBE3, SPARC, SPARCL1, SPOCK1, SPOCK2, ST3GAL2, SULF1, SULT1B1, SULT1C2, SULT1C4, SUSD1, TGFA, TGFB3, TMEFF2, VCAN, VEGFC, VIT, VWF

Column: fcell-08-604448.nxml--Mouse
Genes (14): CHPF, COL11A2, COL22A1, COL2A1, COL5A3, COLQ, FBLN5, HAPLN4, IGF2, LAMA3, MATN2, MSTN, NCAN, SULF1

Column: fcell-08-604448.nxml--B_Ferret
Genes (8): BGN, CD248, COL4A1, COL4A2, COL9A3, ITGA1, MEGF6, NTN1

Column: fcell-08-604448.nxml--C_Human_cell_populations
Genes (13): CHSY3, CNTN4, COCH, FGF12, INHBA, ITGA3, LGALS8, PDGFA, PDGFB, PDGFRA, ST3GAL2, TMEFF2, VWF

Column: fcell-08-604448.nxml--Unnamed_6
Genes (17): BMPER, COL12A1, COL15A1, COL18A1, ECM1, FBLN2, HS2ST1, ITGA10, ITGA5, LAMA5, NDST1, NDST2, NTN4, PDGFC, TGFA, TGFB3, VEGFC

Column: fcell-08-604448.nxml--Unnamed_7
Genes (10): BMP3, DCN, FGF18, GDF1, GDF5, HS6ST1, INHA, NTN3, SCUBE3, VCAN

Column: fcell-08-604448.nxml--Unnamed_9
Genes (23): ATRN, BCAN, COL16A1, COL17A1, COL18A1, COL21A1, COL24A1, COL4A1, CRELD1, FBLN2, LAMB1, LGALSL, LTBP1, LTBP4, MATN2, MEGF10, MFAP1, NCAN, SPARC, SPARCL1, SPOCK1, SPOCK2, VCAN

Column: fcell-08-604448.nxml--Unnamed_10
Genes (36): ATRN, BCAN, COL11A1, COL15A1, COL16A1, COL17A1, COL18A1, COL1A1, COL21A1, COL24A1, COL2A1, COL3A1, COL4A1, COL4A6, COL5A2, DCN, FBLN2, LAMA1, LAMB1, LAMB2, LGALS3, LGALSL, LTBP4, MATN2, MEGF8, MFAP1, NCAN, NTNG1, RELN, SCUBE3, SPOCK1, SPOCK2, SUSD1, TMEFF2, VCAN, VIT

Column: fcell-08-604448.nxml--Unnamed_11
Genes (6): COL1A2, COL28A1, HAPLN1, LUM, PRELP, SULT1C4

Column: fcell-08-604448.nxml--Unnamed_12
Genes (10): ACAN, BMPER, COL4A1, COL8A1, EREG, FGF5, LAMB4, LAMC2, SULT1B1, SULT1C2
